Paper: PMC4667439 (part 2 of 3)
Source: Rummagene, which extracts columns of genes from supplementary tables. Genes are given as human symbols even where the study used another organism, and not in the table's order.

Column: ncomms9306-s2.xlsx-vs_---Symbol
Caption: Supplementary Data 1Differentially expressed directly comparing CD62L+ CX3CR1+, CD62L- CX3CR1+, CD62L- CX3CR1-, or CD62L+ CX3CR1- CD8+ T cells to naïve T cells
Genes (1723): A2M, ABCA2, ABCA3, ABCB1, ABHD15, ABHD17A, ABI3, ABLIM1, ABR, ABRAXAS1, ABTB3, ACACB, ACBD5, ACBD6, ACO1, ACOT2, ACOT9, ACSL5, ACSM3, ACTA2, ACTN1, ACTN4, ACVR1B, ACVR1C, ACVR2B, ADAM12, ADAM8, ADCY9, ADD2, ADGRA3, ADGRG1, ADGRG5, ADHFE1, ADK, ADPRM, ADRB2, ADSL, AEBP1, AFF2, AGAP1, AGFG2, AGK, AGMAT, AGO4, AGPAT4, AGTRAP, AHNAK, AHR, AIF1, AIG1, AIM2, AK5, AKAP6, AKAP7, AKIRIN2, AKTIP, ALCAM, ALDH3A2, ALDH5A1, ALDOC, ALG10B, ALKBH2, ALKBH7, ALOX5AP, ALPK1, AMIGO2, AMN1, AMPD2, AMY2B, ANKRD31, ANP32B, ANTXR2, ANXA1, ANXA2, ANXA4, ANXA5, AP1AR, AP3S1, APBA2, APBB1, APEX1, APH1B, APLP2, APMAP, APOBEC3C, APOBEC3D, APOBEC3G, APOBEC3H, APOBR, APP, AQP11, AQP3, ARAP2, ARF1, ARF6, ARFGAP3, ARHGAP18, ARHGAP25, ARHGAP26, ARHGAP31, ARHGAP32, ARHGAP35, ARHGEF11, ARHGEF12, ARK2C, ARL4A, ARL4C, ARL5A, ARL6IP1, ARL8A, ARMCX2, ARMCX4, ARMH1, ARPC4-TTLL3, ARPC5L, ARRB1, ARSD, ASB13, ASCC1, ASPH, ASPM, ATF7IP2, ATG9B, ATOSB, ATP10D, ATP2B4, ATP6V0A1, ATP6V0B, ATP6V0D1, ATP6V0E2, ATP9A, ATXN1, AUTS2, B3GALT2, B3GAT1, B3GLCT, B4GALT1, B4GALT5, B4GALT6, BACH2, BAG3, BATF, BCL2A1, BCL2L1, BCL6, BCL7A, BCL9, BCORL1, BEX2, BEX3, BEX4, BHLHE40, BLOC1S1, BLOC1S3, BMAL1, BMF, BMP2K, BMPR1A, BNIP3L, BORCS6, BSG, BTBD8, BTG3, BTLA, BZW2, C10orf143, C12orf57, C12orf75, C14orf132, C1QTNF6, C1orf122, C1orf162, C1orf198, C1orf21, C1orf216, C2CD2, C3AR1, C5orf63, CACHD1, CACNA2D2, CACNB1, CACNB2, CALCOCO1, CALR, CAMK2N1, CAMK4, CAMSAP2, CAMTA1, CAPN1, CAPN12, CAPN15, CAPN2, CAPN5, CAPNS1, CAPZA1, CARD6, CARF, CARMIL1, CARNS1, CASP1, CASP10, CASP6, CASP8, CASS4, CAST, CBY1, CCDC125, CCDC141, CCDC171, CCDC71L, CCDC92, CCL4, CCL5, CCND1, CCNJ, CCR1, CCR2, CCR5, CCR6, CCR7, CCR9, CD160, CD2, CD244, CD248, CD40LG, CD55, CD58, CD63, CD69, CD72, CD74, CD81, CD84, CD99, CDC42BPB, CDC42EP3, CDCA4, CDCA7, CDCA7L, CDH23, CDHR1, CDK20, CDK2AP2, CDK5R1, CDKN2D, CDON, CEBPD, CELF6, CENPE, CENPF, CENPU, CENPV, CEP112, CEP170, CEP41, CEP78, CERK, CERS6, CFAP410, CFAP44, CFAP70, CFH, CFL1, CFLAR, CGAS, CHD7, CHD9, CHML, CHMP1A, CHMP7, CHN2, CHST11, CHST12, CHST2, CHURC1-FNTB, CIAPIN1, CIDEB, CIITA, CIP2A, CKAP4, CKLF, CLCF1, CLCN5, CLEC2B, CLHC1, CLIC1, CLIC5, CLN5, CLSPN, CLSTN3, CMC1, CMIP, CNKSR2, CNN3, CNR2, CNST, COG1, COL5A1, COL6A1, COL6A3, COLGALT2, COLQ, COQ8A, COQ9, CORO2A, COX18, CPA5, CPD, CPPED1, CR1, CR2, CREB3, CREB3L2, CRELD2, CREM, CRIM1, CRIP1, CRLF3, CRTAM, CRYBG3, CRYL1, CRYZL1, CSF1, CSRP1, CST7, CTDSP1, CTSA, CTSC, CTSH, CTSW, CUBN, CUL9, CX3CR1, CXCR3, CXCR6, CXXC5, CYB561, CYB5D2, CYBA, CYFIP1, CYP2E1, CYRIA, CYTH3, DAB2IP, DAPP1, DBI, DCHS1, DCLRE1A, DCXR, DDX28, DENND1B, DENND5A, DERL2, DET1, DGKA, DGKD, DGKH, DGKQ, DHX32, DIAPH2, DIP2B, DISC1, DLEU7, DLG3, DLG5, DLL1, DMAC1, DMXL2, DNAH6, DNAJB9, DNAJC1, DNASE1, DNASE2, DNHD1, DNMT3A, DOCK7, DOCK9, DOK2, DOLK, DPEP2, DPP4, DPY19L1, DPYSL2, DRAM1, DRC11, DSC1, DSEL, DTD1, DTHD1, DTL, DTX3, DUSP1, DUSP10, DUSP16, DUSP7, DUSP8, DYNC1LI1, DYNLL1, DYNLRB1, DYNLT1, DYRK1B, E2F3, EAF1, ECT2, EDAR, EDARADD, EEF1AKMT3, EEF1B2, EEF1G, EEF2K, EEIG1, EFCAB13, EFHC1, EFHD2, EHD1, EIF2S3, EIF3E, EIF4G3, EIF5A2, EIPR1, ELAPOR1, ELF4, ELK3, ELL, ELOVL4, ELOVL5, ELOVL6, EML5, EMP3, ENGASE, ENO3, ENOSF1, ENPP4, EOGT, EOMES, EPB41L4A, EPB41L5, EPCIP, EPHA1, EPHB4, EPHX2, EPPK1, EPS15, ERC1, ERCC6L, ERCC6L2, ERI2, ERN1, ERP27, ERRFI1, ETFRF1, EXOSC8, EXPH5, EYS, EZR, F2R, F8, FAAP100, FAHD2A, FAM117B, FAM120C, FAM171A1, FAM184A, FAM184B, FAM241A, FAM43A, FAM53B, FAM8A1, FAN1, FAS, FASTKD2, FBLN2, FBXO32, FCGBP, FCRL3, FCRL6, FGF9, FGFBP3, FGFR1, FGFR2, FGFRL1, FGL2, FGR, FHIP2A, FHIT, FHL3, FILIP1L, FIS1, FKBP11, FKBP5, FLNA, FLNB, FLT1, FLT3LG, FLT4, FN1, FOSB, FOSL2, FOXO1, FOXP1, FOXP4, FRMD4B, FRMPD3, FSBP, FSIP2, FURIN, FXN, FYCO1, FYN, GAB1, GAB3, GABARAPL1, GAL3ST4, GALC, GALM, GALNT10, GALNT3, GAPDH, GAS7, GATB, GATM, GBP5, GCLM, GCNT1, GCNT4, GCSAM, GEMIN4, GEMIN7, GET3, GFI1, GFOD1, GGT7, GINS4, GIPC3, GK3, GK5, GLB1, GLCCI1, GLIPR1, GLIS3, GLTP, GLUL, GNAI2, GNAO1, GNAQ, GNG2, GOLGA8M, GOLPH3, GP5, GPD1L, GPR108, GPR137B, GPR155, GPR160, GPR171, GPR174, GPR183, GPR65, GPR68, GPRASP1, GPRIN3, GPX2, GRAMD1B, GRAP, GRK3, GSK3A, GSR, GSTM2, GSTM3, GTF2H5, GTF2IRD2B, GYG1, GYPC, GZMA, GZMH, GZMK, H2AC16, HABP4, HAPLN3, HAUS4, HAVCR2, HBS1L, HDAC9, HEATR9, HEG1, HEMGN, HEMK2, HENMT1, HERPUD1, HHAT, HIC2, HIP1, HIP1R, HIPK2, HIVEP1, HIVEP3, HK2, HKDC1, HLA-DMA, HLA-DMB, HLA-DOA, HLA-DPA1, HLA-DPB1, HLA-DRA, HMGN4, HNRNPLL, HOOK1, HOPX, HOXC4, HPCAL4, HPGD, HRH2, HSBP1L1, HSF2, HSPA1A, HSPA1L, HSPB1, HSPD1, ICA1L, ICAM1, ICMT, IDH2, IDS, IER2, IER5, IFFO2, IFI16, IFNGR1, IFNGR2, IFNLR1, IGF1R, IGFBP4, IKZF2, IKZF3, IL10RA, IL12RB1, IL12RB2, IL15, IL15RA, IL17RA, IL18R1, IL18RAP, IL23R, IL24, IL2RB, IL2RG, IL32, IL5RA, IL6R, IL6ST, ILK, IMPDH2, INF2, ING2, INPP5A, INPP5D, IPCEF1, IQGAP1, IQGAP2, IRF1, IRF6, IRS1, IRS2, ISG20L2, ISYNA1, ITGA2, ITGA4, ITGA6, ITGAL, ITGAV, ITGB1, ITGB2, ITK, ITM2C, ITPRIPL1, JAK2, JAKMIP1, JAKMIP2, JAM3, JAML, JAZF1, JHY, JPT1, KANK1, KAT2A, KAT2B, KATNAL1, KBTBD11, KCNJ13, KCNN4, KCNQ1, KCNQ5, KCNRG, KCTD11, KCTD12, KCTD3, KDELR1, KDM6B, KDSR, KEAP1, KIAA0513, KIAA0825, KIAA1671, KIAA1958, KICS2, KIF11, KIF13B, KIF1B, KIF21A, KIF3B, KIF5C, KIR3DL2, KIT, KLF10, KLF11, KLF6, KLF7, KLHDC1, KLHL3, KLHL6, KLRB1, KLRF1, KLRG1, KMT5A, KNOP1, KPNA2, KRT72, KRT73, LAG3, LAMA2, LAPTM4B, LATS2, LAX1, LCP1, LDHB, LDLRAD4, LDLRAP1, LEF1, LEPROTL1, LGALS1, LGALS3, LGALS3BP, LGMN, LGR6, LIG4, LILRB1, LIMA1, LIMK2, LIMS1, LIN52, LITAF, LLGL2, LMAN2, LMLN, LMO7, LONRF3, LPCAT1, LPCAT4, LPP, LRIG1, LRP12, LRP6, LRR1, LRRC39, LRRC59, LRRC7, LRRN1, LRRN3, LSR, LTA4H, LTB, LTBP3, LTBP4, LTK, LUZP1, LYAR, LYRM4, LYZ, MACF1, MAF, MAGEF1, MAK, MAL, MAML2, MAML3, MAN1A1, MAN1C1, MANF, MAP3K20, MAP3K5, MAP3K7CL, MAP3K8, MAP4, MAP4K4, MAPK7, MAPKAPK2, MARK4, MAST2, MAST4, MATK, MATN2, MBOAT1, MBOAT4, MBP, MCC, MCMDC2, MCOLN2, MCTP2, MDFIC, ME1, MEGF11, MEGF6, MEST, METTL25, MEX3C, MFGE8, MGAT2, MICAL2, MICALL1, MICB, MICU3, MIDN, MINDY1, MINK1, MKI67, MKNK1, MKRN3, MKS1, MLKL, MLLT3, MLXIP, MMAB, MMP28, MOB2, MORC2, MPP1, MPP7, MPPED2, MPZL3, MRM3, MRPL10, MRPS25, MRTO4, MS4A1, MSH2, MSI2, MSL3, MSN, MSTO1, MTA3, MTERF2, MTERF4, MTPN, MTRF1, MTURN, MTUS1, MUC12, MUC16, MUC20, MVB12B, MXD4, MXI1, MXRA7, MYADM, MYB, MYBL1, MYC, MYD88, MYEF2, MYH10, MYH3, MYL12B, MYO15B, MYO1D, MYO1F, MYO1G, MYO5A, MYO6, MYOM1, MZF1, N4BP3, NAA16, NAA50, NABP1, NACC2, NAP1L1, NAP1L3, NAT9, NATD1, NBEA, NBEAL2, NBPF15, NCALD, NCOA7, NCR3, NCR3LG1, NDFIP1, NDRG1, NDUFAF6, NDUFB7, NDUFS2, NEDD9, NEIL2, NEK11, NEK6, NEK7, NELL2, NEO1, NET1, NEURL4, NEXMIF, NFATC2, NFIL3, NFKB1, NFKBIA, NFKBIZ, NHERF1, NHSL2, NIBAN1, NINJ2, NKG7, NLE1, NLGN2, NLN, NMT2, NMUR1, NOG, NOM1, NOP14, NOSIP, NPAS2, NPC1, NPDC1, NPM1, NQO2, NR1D1, NR3C2, NRCAM, NREP, NRM, NRROS, NSUN4, NSUN6, NT5DC3, NT5E, NTN4, NUAK2, NUCB2, NUSAP1, OAS1, OASL, OBSCN, OCRL, ODF2L, OGDH, OGFRL1, OPA3, OPTN, ORAI1, OSBPL3, OSBPL7, OSM, OVGP1, OXNAD1, P2RX5, P2RY14, P2RY8, P4HB, PABPC1, PABPC1L, PABPC3, PABPC4, PAFAH2, PAICS, PAIP2B, PAK1, PALM2AKAP2, PAM, PAN2, PARP15, PARP8, PARVA, PASK, PATJ, PATL2, PBX3, PCED1B, PCSK5, PCSK6, PCTP, PCYOX1L, PCYT1A, PDCD1, PDCD2L, PDE3B, PDE4A, PDE4D, PDE7A, PDGFB, PDGFD, PDIA6, PDK1, PDLIM1, PDZD11, PDZD2, PDZD4, PDZD8, PEA15, PECAM1, PELI1, PELO, PERP, PEX6, PFAS, PFKFB2, PFN1, PFN2, PGGHG, PHACTR2, PHC1, PHC2, PHLDA1, PHLDB2, PHPT1, PHTF1, PI4K2A, PIAS2, PIAS3, PICALM, PIEZO1, PIGL, PIK3AP1, PIK3CB, PIK3CG, PIK3IP1, PIK3R3, PIM2, PISD, PITPNM2, PJA1, PKIA, PKP4, PLA2G12A, PLAAT3, PLAG1, PLCB1, PLCD1, PLCG2, PLCXD1, PLD1, PLD6, PLEC, PLEK, PLEKHA7, PLEKHB1, PLEKHG4, PLEKHH2, PLEKHO2, PLOD3, PLPP1, PLPP6, PLXDC1, PLXDC2, PLXNA1, PLXNA4, PLXNC1, PLXND1, PMAIP1, PMVK, PNMA8A, PNPLA2, POFUT4, POLR1E, POP7, PPA1, PPARD, PPARGC1B, PPFIBP2, PPIB, PPIF, PPM1F, PPP1CA, PPP1R16B, PPP1R18, PPP1R2B, PPP1R3E, PPP1R3F, PPP2R2B, PPP2R3A, PPP2R5C, PPP3CA, PPP4R1, PRAG1, PRDM1, PRDM8, PRDX6, PREX1, PRF1, PRKAR1B, PRKCA, PRKCD, PRKCZ, PRMT2, PRNP, PROX2, PRR11, PRR3, PRR5L, PRSS23, PRSS35, PRXL2A, PRXL2C, PSMA6, PSMB6, PSMC4, PTBP3, PTGDR, PTGER2, PTGR2, PTMS, PTP4A2, PTPDC1, PTPMT1, PTPN12, PTPN13, PTPN18, PTPN22, PTPN7, PTPN9, PTPRE, PTPRJ, PTPRK, PTPRM, PTTG1, PVRIG, PXN, PXYLP1, PYCARD, PYGB, PYHIN1, PZP, QTMAN, RAB11FIP1, RAB15, RAB1B, RAB27A, RAB29, RAB30, RAB37, RAB3D, RAB3GAP1, RAB3IP, RAB43, RAB8B, RAB9A, RABGAP1L, RALB, RALGDS, RALGPS2, RAP1GAP2, RAP2A, RAP2B, RAPGEF1, RAPGEF2, RAPGEF6, RARA, RASA2, RASA4, RASGEF1A, RASGEF1B, RASGRF2, RASGRP2, RASSF1, RBCK1, RBM11, RBM14, RBM24, RCAN3, RCBTB2, RDH10, RDX, RECQL5, REEP3, REEP5, REG4, REL, RETREG1, RFK, RFTN1, RGCC, RGMB, RGS10, RGS19, RGS2, RGS3, RHBDF2, RHOC, RHOG, RHPN1, RIC3, RILPL2, RIMKLB, RIN3, RMDN3, RNF157, RNF167, RNF19A, RNF19B, RNPEPL1, RORA, RORC, RPL11, RPL13, RPL22, RPL23, RPL4, RPL7, RPN1, RPS10, RPS13, RPS17, RPS18, RPS25, RPS3A, RPS5, RPS6, RPS6KA1, RPS6KA4, RPS6KA5, RPS8, RRAGD, RRAS2, RRM2, RRP12, RSL1D1, RTL10, RTL6, RUNX2, RUNX3, S100A10, S100A11, S100A4, S100A6, S100B, S1PR1, S1PR2, S1PR5, SALL2, SAMD12, SAMD3, SAMSN1, SAPCD1, SARAF, SASH3, SATB1, SAYSD1, SBK1, SBSPON, SCAF1, SCAMP4, SCART1, SCCPDH, SCML1, SCRN1, SDCCAG8, SDF4, SDK2, SEC11C, SEC14L2, SEC24C, SEC24D, SEC31B, SEC61A1, SEC61B, SELENOH, SELENOS, SELENOT, SELL, SEMA4C, SERINC5, SERPINE2, SERPINF1, SERTAD2, SESN1, SESN3, SETBP1, SETD6, SETD7, SFMBT1, SFXN2, SFXN3, SGSM3, SGTB, SH2B3, SH2D1A, SH2D2A, SH2D3A, SH3BGRL2, SH3BGRL3, SH3BP2, SH3BP5, SH3RF3, SH3YL1, SHC1, SHKBP1, SIAE, SIAH2, SIK3, SIPA1L2, SIRPG, SKAP2, SLAMF1, SLAMF6, SLAMF7, SLAMF8, SLBP, SLC10A3, SLC11A2, SLC12A6, SLC15A4, SLC16A10, SLC16A6, SLC17A5, SLC20A1, SLC22A17, SLC25A20, SLC25A37, SLC2A1, SLC2A11, SLC2A3, SLC40A1, SLC43A3, SLC46A1, SLC48A1, SLC49A4, SLC4A10, SLC4A4, SLC4A7, SLC60A1, SLC66A3, SLC6A6, SLC75A1, SLC7A5, SLC7A6, SLC7A8, SLC8B1, SLC9A9, SLCO3A1, SLF1, SLFN11, SMAD3, SMAD7, SMAP2, SMARCA1, SMARCD3, SMIM29, SNED1, SNN, SNPH, SNRK, SNTB2, SNX10, SNX18, SNX24, SNX5, SNX9, SOCS3, SORBS3, SOX12, SOX13, SP140, SPART, SPATA6L, SPATS2L, SPECC1, SPEG, SPICE1, SPIN3, SPIN4, SPINT2, SPMIP4, SPN, SPON1, SPON2, SPOPL, SPPL2B, SPRED1, SPSB3, SPTSSA, SPTSSB, SPTY2D1, SREBF1, SRGAP2, SRGN, SRXN1, SSBP2, SSNA1, ST13, ST7, ST7L, ST8SIA1, ST8SIA4, STARD3NL, STARD5, STAT5A, STBD1, STK39, STK40, STOM, STRBP, STT3A, STX11, STX16, STXBP1, SULT1A1, SULT1B1, SUMO4, SUN1, SUPT3H, SURF4, SUSD1, SUSD3, SWT1, SYDE2, SYNE1, SYNE2, SYNGAP1, SYNJ2, SYNJ2BP, SYPL1, SYT11, SYTL2, SYTL3, SYVN1, TACC3, TAF4B, TAF8, TAGLN2, TANK, TARBP1, TARP, TBC1D19, TBC1D25, TBC1D31, TBC1D32, TBC1D4, TBK1, TBKBP1, TBL1X, TBX21, TBXA2R, TCEA3, TCEAL3, TCEANC2, TCF7, TCIRG1, TEC, TECPR1, TENM1, TESK1, TESPA1, TET3, TEX10, TGFA, TGFB1, TGFBR1, TGFBR2, TGFBR3, TGIF1, THEM4, THG1L, THNSL1, THYN1, TIGD1, TIGD6, TIGD7, TIGIT, TIMD4, TIMM13, TIMM9, TIMP1, TIMP2, TIPARP, TLE1, TLN1, TLNRD1, TLR2, TLR3, TMCC3, TMED2, TMED7-TICAM2, TMEM109, TMEM117, TMEM123, TMEM127, TMEM14C, TMEM164, TMEM171, TMEM181, TMEM186, TMEM204, TMEM214, TMEM220, TMEM243, TMEM25, TMEM263, TMEM268, TMEM272, TMEM273, TMEM41B, TMEM42, TMEM59, TMEM63A, TMEM64, TMEM70, TMEM9B, TMIGD2, TMPPE, TMX4, TNF, TNFRSF10D, TNFRSF1A, TNFRSF1B, TNFRSF25, TNFRSF9, TNFSF10, TNFSF12, TNFSF14, TNFSF8, TNIP1, TNIP3, TNK1, TOB2, TOGARAM2, TOM1L2, TOP1MT, TOP2A, TOR2A, TOX, TP53I13, TP53INP1, TPCN1, TPCN2, TPD52, TPK1, TPM4, TPP1, TPRG1, TPST1, TPST2, TRABD2A, TRADD, TRAF3IP2, TRAPPC2L, TRIM2, TRIM41, TRIM59, TRIQK, TRMT2B, TRMT61A, TRPS1, TRPV2, TSC22D4, TSEN2, TSEN54, TSGA10, TSHZ2, TSPAN15, TSPAN18, TSPAN32, TSPAN33, TSPAN5, TSPOAP1, TSPYL2, TSR3, TSSK4, TTC12, TTC16, TTC28, TTC32, TTC38, TTC39C, TTC9, TTN, TTYH2, TUB, TUBA1C, TUBB4A, TUBB4B, TXK, TXNRD2, TXNRD3, UAP1, UAP1L1, UBASH3B, UBC, UBE2E3, UBE2F, UBE2L3, UCK2, UNG, URB2, USB1, USP11, USP13, USP28, USP44, USP51, USP54, USP6NL, UST, UXS1, VANGL1, VASP, VAV3, VCL, VIPR1, VKORC1, VSIG1, VXN, WAS, WDR19, WDR27, WDR5B, WDR6, WDR75, WEE1, WHRN, WIPF1, WNT1, WNT10B, WSB2, XBP1, XKR8, XKRX, YARS1, YPEL1, YPEL2, YWHAH, YWHAQ, ZBED2, ZBP1, ZBTB16, ZBTB18, ZBTB38, ZBTB46, ZBTB49, ZBTB7B, ZC3H12B, ZDBF2, ZDHHC18, ZEB2, ZFP28, ZFP3, ZFP36, ZFP36L2, ZFP62, ZFYVE9, ZHX3, ZIK1, ZMAT1, ZMPSTE24, ZNF135, ZNF14, ZNF154, ZNF177, ZNF185, ZNF202, ZNF223, ZNF226, ZNF234, ZNF274, ZNF285, ZNF302, ZNF329, ZNF337, ZNF347, ZNF365, ZNF382, ZNF391, ZNF397, ZNF43, ZNF439, ZNF497, ZNF502, ZNF506, ZNF512, ZNF512B, ZNF514, ZNF516, ZNF532, ZNF540, ZNF546, ZNF550, ZNF552, ZNF572, ZNF594, ZNF606, ZNF609, ZNF629, ZNF658, ZNF662, ZNF667, ZNF69, ZNF696, ZNF711, ZNF714, ZNF717, ZNF738, ZNF76, ZNF772, ZNF780B, ZNF814, ZNF831, ZNF879, ZNF93, ZNRF2, ZRANB3, ZSCAN18, ZSCAN30, ZSWIM1, ZSWIM7

Column: ncomms9306-s2.xlsx-vs_--Symbol
Caption: Supplementary Data 1Differentially expressed directly comparing CD62L+ CX3CR1+, CD62L- CX3CR1+, CD62L- CX3CR1-, or CD62L+ CX3CR1- CD8+ T cells to naïve T cells
Genes (1794): A2M, ABCA1, ABCA2, ABCA3, ABCG1, ABHD17A, ABHD17C, ABI3, ABLIM1, ABR, ABRAXAS1, ABTB3, ACACB, ACBD5, ACBD6, ACO1, ACOT2, ACOT9, ACSL5, ACSM3, ACTA2, ACTN1, ACTN4, ACVR1B, ACVR1C, ACVR2B, ADAM8, ADCY9, ADD2, ADGRA3, ADGRG1, ADGRG5, ADGRL1, ADHFE1, ADIPOR2, ADK, ADPRM, ADRB2, ADSL, AEBP1, AFF2, AGAP1, AGFG2, AGK, AGMAT, AGO4, AGPAT4, AGTRAP, AHCY, AHNAK, AIF1, AIG1, AIM2, AK5, AKAP6, AKAP7, AKIRIN2, AKR1C3, AKTIP, ALDH3A2, ALDH5A1, ALDOC, ALG10B, ALKBH2, ALKBH7, ALPK1, AMIGO1, AMIGO2, AMN1, AMPD2, AMY2B, ANKRD26, ANKRD31, ANP32B, ANTXR2, ANXA1, ANXA2, ANXA4, ANXA5, AP1AR, AP3S1, APBA2, APBB1, APEX1, APH1B, APLP2, APMAP, APOBEC3C, APOBEC3D, APOBEC3G, APOBEC3H, APOBR, APP, AQP11, AQP3, ARAP2, ARF1, ARF6, ARFGAP3, ARHGAP11A, ARHGAP18, ARHGAP25, ARHGAP26, ARHGAP31, ARHGAP32, ARHGAP35, ARHGEF11, ARHGEF12, ARHGEF26, ARL4C, ARL5A, ARL6IP1, ARL8A, ARMCX2, ARMCX4, ARMH1, ARPC4-TTLL3, ARPC5L, ARRB1, ARSD, ASB13, ASCC1, ASPH, ASPM, ATF7IP2, ATG9B, ATOSB, ATP10D, ATP1A3, ATP1B3, ATP2B4, ATP6V0A1, ATP6V0B, ATP6V0D1, ATP6V0E2, ATP9A, ATXN1, AUTS2, B2M, B3GAT1, B4GALT1, B4GALT4, B4GALT5, B4GALT6, BACH2, BAG3, BAK1, BATF, BBS2, BCAS4, BCL2A1, BCL2L1, BCL6, BCL7A, BCL9, BEX2, BEX3, BEX4, BHLHE40, BLOC1S1, BLOC1S3, BLVRA, BMAL1, BMF, BMP2K, BMPR1A, BORCS6, BPGM, BSG, BTBD8, BTD, BTG3, BTLA, BZW2, C10orf143, C12orf57, C12orf75, C12orf76, C14orf132, C1QTNF6, C1orf122, C1orf162, C1orf198, C1orf21, C1orf216, C2CD2, C3AR1, C5orf63, C9orf72, CACHD1, CACNA1I, CACNA2D2, CACNB2, CALCOCO1, CALR, CAMK2N1, CAMK4, CAMSAP2, CAPN1, CAPN2, CAPN5, CAPNS1, CAPZA1, CARD6, CARF, CARMIL1, CARNS1, CASK, CASP1, CASP10, CASP6, CASP8, CASS4, CAST, CASZ1, CBX5, CBY1, CCDC125, CCDC141, CCDC152, CCDC171, CCDC39, CCDC71L, CCDC92, CCL4, CCL5, CCND1, CCNJ, CCR5, CCR7, CD160, CD2, CD244, CD248, CD300A, CD55, CD58, CD63, CD7, CD72, CD74, CD81, CD84, CD8A, CD93, CD99, CDC42BPB, CDC42EP3, CDC50B, CDCA4, CDCA7, CDCA7L, CDH23, CDIN1, CDK20, CDK2AP2, CDK5R1, CDKN2D, CDON, CELF6, CENPE, CENPF, CENPU, CENPV, CEP170, CEP41, CEP68, CEP78, CERKL, CERS6, CFAP410, CFAP44, CFAP70, CFL1, CFLAR, CGAS, CHD7, CHD9, CHI3L2, CHML, CHMP1A, CHMP7, CHN2, CHP1, CHST11, CHST12, CHST2, CHURC1-FNTB, CIAPIN1, CIDEB, CIITA, CIP2A, CISD3, CKAP4, CKLF, CLCF1, CLCN5, CLEC2B, CLHC1, CLIC1, CLN5, CLSPN, CLSTN3, CMC1, CMIP, CNKSR2, CNN3, CNNM4, CNR2, CNST, COG1, COL6A1, COL6A3, COLGALT2, COMMD5, COQ8A, COQ9, CORO2A, COX18, COX8A, CPA5, CPD, CPPED1, CR2, CREB3, CREB3L2, CRELD2, CREM, CRIM1, CRIP1, CRLF3, CRTC1, CRYL1, CRYZL1, CSRP1, CST7, CTDSP1, CTNNA1, CTPS2, CTSC, CTSW, CUBN, CUL9, CX3CR1, CXCR3, CXCR6, CYB561, CYB5D2, CYBA, CYRIA, CYTH3, DAB2, DAPP1, DBI, DCHS1, DCLRE1A, DCXR, DDX28, DDX43, DEK, DENND11, DENND1B, DENND5A, DERL2, DET1, DGKA, DGKD, DGKH, DGKQ, DHFR2, DHX32, DIAPH2, DIP2B, DISC1, DIXDC1, DLG3, DLG5, DLL1, DMAC1, DNAH6, DNAJB11, DNAJC1, DNASE1, DNASE2, DNHD1, DNMT3A, DOCK9, DOK2, DPEP2, DPH5, DPP3, DPY19L1, DPYSL2, DRAM1, DRC11, DSC1, DSEL, DTD1, DTHD1, DTL, DTWD2, DTX3, DUSP10, DUSP8, DYNC1LI1, DYNLL1, DYNLRB1, DYNLT1, DYRK1B, E2F3, EAF1, EBP, ECT2, EDAR, EDARADD, EEF1B2, EEF1G, EEF2K, EEIG1, EFCAB13, EFHD2, EFNA5, EHD1, EHD3, EIF2S3, EIF3E, EIF4G3, EIF5A2, EIPR1, ELF4, ELOVL1, ELOVL5, ELOVL6, EMC3, EML5, EMP3, ENDOD1, ENGASE, ENO3, ENOSF1, ENPP4, ENPP5, EOGT, EOMES, EPB41L2, EPB41L5, EPCIP, EPHA1, EPHB4, EPHX2, EPN2, EPPK1, EPS15, ERC1, ERCC6L, ERCC6L2, ERI2, ERN1, ERP27, ERRFI1, ETFRF1, EXOSC8, EXPH5, EXTL3, EYS, EZR, F2R, F2RL2, F8, FAAP100, FAHD2A, FAM117B, FAM171A1, FAM184A, FAM184B, FAM241A, FAM241B, FAM53B, FAM8A1, FAN1, FARSB, FAS, FASLG, FASTKD2, FBLN2, FBXO41, FCGBP, FCGR2C, FCGR3A, FCRL3, FCRL6, FEN1, FGF9, FGFR2, FGL2, FGR, FHIP2A, FHIT, FIGNL1, FILIP1L, FIS1, FKBP5, FLNA, FLNB, FLT1, FLT3LG, FN1, FNDC3B, FOSL2, FOXO1, FOXP1, FOXP4, FOXRED1, FRMPD3, FSBP, FSIP2, FUT8, FXN, FYCO1, FYN, G6PD, GAB3, GABARAPL1, GABBR1, GAL3ST4, GALM, GALNT10, GALNT3, GAPDH, GARRE1, GAS7, GATB, GATM, GBP3, GBP5, GCLM, GCNT1, GCNT4, GCSAM, GEMIN4, GEMIN7, GET3, GFI1, GFOD1, GGT7, GIPC3, GK3, GK5, GLB1, GLCCI1, GLIPR1, GLIS3, GLTP, GLUL, GNAI1, GNAI2, GNAO1, GNAQ, GNG2, GNGT2, GNPTAB, GOLGA8M, GOLPH3, GP5, GPR108, GPR137B, GPR155, GPR160, GPR171, GPR174, GPR183, GPR65, GPR68, GPRASP1, GPRIN3, GPX2, GRAMD1A, GRAMD1B, GRAMD4, GRAP, GRIP1, GRK3, GRN, GRPEL2, GSAP, GSK3A, GSR, GSTM2, GSTM3, GSTP1, GTF2IRD2B, GYG1, GYPC, GZMA, GZMB, GZMH, GZMK, H2AC16, H2AJ, H2BC12, HABP4, HAPLN3, HAUS4, HAUS5, HAVCR2, HBS1L, HDAC9, HEATR9, HEG1, HEMGN, HEMK2, HENMT1, HERPUD1, HHAT, HIC2, HIP1, HIP1R, HIPK2, HIVEP1, HIVEP3, HK2, HKDC1, HLA-DMA, HLA-DMB, HLA-DOA, HLA-DPA1, HLA-DPB1, HLA-DRA, HMGN4, HNRNPLL, HOOK1, HOPX, HOXC4, HPCAL4, HPGD, HRH2, HS6ST1, HSBP1L1, HSF2, HSPA1A, HSPA1L, HSPA5, HSPB1, HSPD1, HYOU1, ICA1L, ICAM1, ICMT, IDH2, IDS, IFFO2, IFI16, IFIT3, IFNG, IFNGR1, IFNGR2, IFNLR1, IFT38, IFT74, IFT88, IGF1R, IGIP, IKBKG, IKZF3, IL10RA, IL11RA, IL12RB1, IL15, IL17RA, IL18R1, IL24, IL2RB, IL2RG, IL5RA, IL6R, IL6ST, IL7R, ILK, IMPDH2, INF2, ING2, INPP5A, INPP5D, IPCEF1, IQCE, IQGAP1, IQGAP2, IQSEC1, IRF1, IRF6, IRS1, IRS2, ISG20L2, ISY1-RAB43, ISYNA1, ITGA2, ITGA4, ITGA6, ITGAL, ITGAM, ITGAV, ITGB1, ITGB2, ITM2A, ITM2C, ITPRIPL1, ITPRIPL2, JAK2, JAKMIP1, JAKMIP2, JAM3, JAML, JAZF1, JHY, JPT1, KANK1, KAT2A, KAT2B, KATNAL1, KBTBD11, KCNJ13, KCNN4, KCNQ1, KCTD11, KCTD12, KCTD3, KDM6B, KDSR, KEAP1, KIAA0513, KIAA0825, KIAA1671, KIAA1958, KIAA2013, KICS2, KIF11, KIF13B, KIF1B, KIF21A, KIF21B, KIF3B, KIR3DL2, KLF10, KLF11, KLF6, KLF7, KLHDC1, KLHL3, KLHL5, KLHL6, KLRD1, KLRF1, KLRG1, KMT5A, KNOP1, KPNA2, KRT72, KRT73, LAG3, LAPTM4B, LAX1, LCP1, LDHB, LDLR, LDLRAD4, LDLRAP1, LEAP2, LEF1, LEPROTL1, LGALS1, LGALS3BP, LGMN, LGR6, LIG1, LIG4, LILRB1, LIMA1, LIMK2, LIMS1, LIN52, LITAF, LLGL2, LMAN2, LMBR1, LMLN, LMO7, LPCAT1, LPP, LRP6, LRP8, LRR1, LRRC39, LRRC59, LRRC7, LRRC8B, LRRN1, LRRN3, LSM5, LSR, LTA4H, LTB, LTBP3, LTBP4, LYAR, LYRM4, LYRM7, LYST, LYZ, MACF1, MAF, MAGEF1, MAK, MAL, MAML2, MAML3, MAN1A1, MAN1C1, MANEAL, MAP1LC3B, MAP2K3, MAP3K20, MAP3K5, MAP3K7CL, MAP3K8, MAP4, MAPK1, MAPK7, MAPKAPK2, MARK4, MASP2, MAST2, MAST4, MATK, MBLAC2, MBOAT4, MBP, MCC, MCMDC2, MCOLN2, MCTP2, MDFIC, MEGF11, MEGF6, MEST, METTL21A, METTL25, MEX3C, MFGE8, MGAT2, MICAL2, MICALL1, MICB, MICU3, MID2, MIDN, MIEN1, MINDY1, MKI67, MKRN3, MKS1, MLKL, MLXIP, MMAB, MMP24OS, MMP28, MOB2, MORC2, MPP7, MRM3, MRPL10, MRPL47, MRPS25, MRRF, MRTO4, MSC, MSI2, MSMO1, MSN, MSTO1, MTA3, MTERF2, MTERF4, MTM1, MTPN, MTRF1, MTSS1, MTURN, MTUS1, MUC12, MUC16, MUC20, MVB12B, MVD, MXD4, MXRA7, MYADM, MYB, MYBL1, MYC, MYD88, MYH3, MYL12B, MYL6, MYLK, MYO15B, MYO1F, MYO1G, MYO5A, MYO6, MYOM1, MZF1, N4BP2, N4BP3, NAA16, NAA50, NABP1, NACC2, NADK, NAP1L1, NAP1L3, NAT9, NATD1, NBEA, NBEAL2, NBPF15, NCALD, NCKAP1, NDFIP1, NDRG1, NDUFA6, NDUFAF6, NDUFB7, NDUFS2, NEDD9, NEIL2, NEK11, NEK6, NEK7, NEK9, NELL2, NET1, NEURL4, NEXMIF, NFATC2, NFE2L3, NFIL3, NFKB1, NFKBIZ, NHERF1, NHSL2, NIBAN1, NINJ2, NIPAL3, NKG7, NLE1, NLGN2, NLN, NME9, NMRAL1, NMT2, NMUR1, NOG, NOM1, NOP14, NOSIP, NPAS2, NPC1, NPDC1, NPM1, NPTN, NQO2, NR3C2, NRCAM, NREP, NRIP2, NRM, NRROS, NSUN4, NSUN6, NT5DC3, NT5E, NUAK2, NUCB2, NUMA1, NUSAP1, OAS1, OASL, OBSCN, OCRL, OGDH, OGFRL1, OPA3, OPTN, ORAI1, OSBPL3, OSBPL7, OTULINL, OVGP1, OXNAD1, P2RY10, P2RY8, P4HB, PABPC1, PABPC1L, PABPC3, PABPC4, PAFAH2, PAG1, PAICS, PAIP2B, PALM2AKAP2, PAM, PAN2, PAPPA, PARP15, PARP8, PASK, PATJ, PATL2, PBX3, PCED1B, PCSK5, PCSK6, PCTP, PCYOX1L, PCYT1A, PDCD1, PDE3B, PDE4A, PDE7A, PDGFB, PDGFD, PDIA6, PDK1, PDLIM1, PDZD11, PDZD2, PDZD4, PDZD8, PEA15, PELI1, PEX6, PFAS, PFKFB2, PFN1, PFN2, PGAM1, PGAP1, PGGHG, PHACTR2, PHC1, PHC2, PHLDA1, PHLDB2, PHPT1, PHTF1, PI4K2A, PIAS3, PICALM, PIEZO1, PIGM, PIK3AP1, PIK3CB, PIK3CG, PIK3IP1, PIK3R3, PIK3R5, PIM2, PISD, PITPNM2, PJA1, PKIA, PLA2G12A, PLAAT3, PLAG1, PLCB1, PLCD1, PLCG2, PLCXD1, PLD6, PLEC, PLEK, PLEKHB1, PLEKHF1, PLEKHG3, PLEKHG4, PLEKHH2, PLEKHO2, PLOD1, PLPP1, PLPP6, PLXDC1, PLXNA4, PLXNC1, PLXND1, PMAIP1, PNMA8A, PNPLA2, PNPO, POFUT4, POLD2, POLR1E, POLR3E, POP4, POP7, PPA1, PPARD, PPARGC1B, PPFIBP1, PPFIBP2, PPIB, PPIF, PPM1F, PPP1CA, PPP1R16B, PPP1R18, PPP1R2B, PPP1R3E, PPP1R3F, PPP2R2B, PPP2R5C, PPP3CA, PPP4R1, PPT1, PRAG1, PRDM1, PRDX6, PREX1, PRF1, PRKAR1B, PRKCA, PRKCD, PRKCE, PRKCZ, PRMT2, PROK2, PROX2, PRR11, PRR14, PRR3, PRR5L, PRSS23, PRXL2A, PRXL2C, PSMA6, PSMB6, PSMC4, PTBP3, PTGDR, PTGER2, PTGER4, PTGR2, PTMS, PTP4A2, PTPDC1, PTPMT1, PTPN12, PTPN18, PTPN22, PTPN4, PTPN7, PTPN9, PTPRE, PTPRJ, PTPRK, PTPRM, PTTG1, PVRIG, PXN, PYCARD, PYGB, PYHIN1, PZP, QTMAN, RAB15, RAB1B, RAB27A, RAB27B, RAB29, RAB30, RAB35, RAB37, RAB3GAP1, RAB3IP, RAB43, RAB8B, RAB9A, RABGAP1L, RALB, RALGDS, RALGPS2, RAP1B, RAP1GAP2, RAP2A, RAP2B, RAPGEF1, RAPGEF6, RAPH1, RARB, RASA4, RASGEF1A, RASGEF1B, RASGRF2, RASGRP2, RASSF1, RBCK1, RBM11, RBM14, RBM43, RCAN3, RCBTB2, RDH10, RDX, RECQL, RECQL5, REEP5, REG4, REL, RETREG1, RFK, RFT1, RFTN1, RGCC, RGMB, RGPD5, RGS10, RGS19, RGS3, RGS9, RHBDF2, RHOB, RHOC, RHOF, RHOG, RHPN1, RIC3, RILPL2, RIMKLB, RIPK3, RMC1, RMDN3, RNF144A, RNF144B, RNF157, RNF167, RNF19A, RNF19B, RNF43, RNPEPL1, RPL11, RPL13, RPL21, RPL22, RPL23, RPL4, RPL7, RPLP2, RPN1, RPS10, RPS13, RPS14, RPS16, RPS17, RPS18, RPS25, RPS3A, RPS5, RPS6, RPS6KA1, RPS6KA2, RPS6KA5, RPS8, RPS9, RRAGD, RRAS2, RRBP1, RRM2, RRP12, RSL1D1, RTL10, RTL6, RUNX3, RXRA, RYK, S100A10, S100A11, S100A4, S100A6, S100B, S1PR1, S1PR2, S1PR5, SAE1, SALL2, SAMD12, SAMD3, SAMD9L, SAMSN1, SAPCD1, SARAF, SASH3, SATB1, SAYSD1, SBK1, SCAMP4, SCCPDH, SCD5, SCML1, SCML4, SCNM1, SDCCAG8, SDF4, SDK2, SEC11C, SEC14L2, SEC24C, SEC24D, SEC31B, SEC61A1, SEC61B, SEH1L, SELENOH, SELENOS, SELENOT, SELL, SEMA4A, SEMA4C, SEMA4D, SERINC5, SERPINE2, SERPINF1, SERTAD2, SESN3, SETBP1, SETD6, SFMBT1, SFXN2, SFXN3, SGSM3, SGTB, SH2B3, SH2D1A, SH2D2A, SH2D3A, SH2D3C, SH3BGRL2, SH3BGRL3, SH3BP2, SH3BP5, SH3PXD2A, SH3RF3, SH3YL1, SHC1, SHKBP1, SIAE, SIAH2, SIRPB1, SIRPG, SIRT2, SKAP2, SLAMF1, SLAMF6, SLAMF7, SLAMF8, SLBP, SLC10A3, SLC11A2, SLC12A6, SLC14A1, SLC15A4, SLC16A10, SLC16A6, SLC18B1, SLC20A1, SLC22A17, SLC22A23, SLC25A20, SLC25A24, SLC25A37, SLC26A6, SLC2A1, SLC2A11, SLC2A3, SLC35A2, SLC35D1, SLC36A4, SLC40A1, SLC43A3, SLC45A4, SLC46A1, SLC48A1, SLC4A4, SLC4A5, SLC4A7, SLC60A1, SLC66A3, SLC6A6, SLC75A1, SLC7A6, SLC7A6OS, SLC7A8, SLC8B1, SLC9A9, SLCO3A1, SLCO4C1, SLF1, SLFN11, SLX1A, SLX1B, SMAD3, SMAD7, SMAP2, SMARCA1, SMARCD3, SMC4, SMIM29, SNED1, SNN, SNPH, SNRK, SNTB2, SNX10, SNX18, SNX24, SNX5, SNX9, SORBS3, SOX12, SOX13, SP140, SPART, SPATA6L, SPECC1, SPEG, SPICE1, SPIN3, SPIN4, SPINT2, SPIRE1, SPMIP4, SPN, SPON2, SPOPL, SPPL2B, SPRED1, SPTBN1, SPTSSA, SPTY2D1, SREBF1, SRGAP2, SRGN, SRSF1, SRSF6, SRXN1, SSBP2, SSBP4, ST13, ST7, ST7L, ST8SIA1, ST8SIA4, ST8SIA6, STARD3NL, STARD5, STAT5A, STK39, STK40, STMN3, STOM, STRBP, STX11, STX16, STX17, STXBP1, SULT1A1, SULT1B1, SUMO4, SUN1, SUPT3H, SURF4, SUSD1, SUSD3, SVIL, SWT1, SYDE2, SYNE1, SYNE2, SYNGAP1, SYNJ2, SYNJ2BP, SYNM, SYPL1, SYT11, SYTL2, SYTL3, SYVN1, TACC3, TAF4B, TAGLN2, TANK, TARBP1, TARP, TBC1D19, TBC1D25, TBC1D32, TBC1D4, TBK1, TBKBP1, TBL1X, TBX21, TBXA2R, TCEA3, TCEAL1, TCEAL3, TCEANC2, TCF7, TCIRG1, TEC, TENM1, TESC, TESK1, TESMIN, TESPA1, TET3, TEX10, TGFB1, TGFBR1, TGFBR2, TGFBR3, TGIF1, THBS3, THEM4, THG1L, THNSL1, THTPA, THYN1, TIGD1, TIGD6, TIGD7, TIGIT, TIMD4, TIMM13, TIMM9, TIMP2, TIPARP, TLN1, TLNRD1, TLR2, TLR3, TMC6, TMCC3, TMED2, TMED7-TICAM2, TMEM106B, TMEM109, TMEM123, TMEM127, TMEM14C, TMEM171, TMEM181, TMEM184B, TMEM186, TMEM204, TMEM214, TMEM220, TMEM243, TMEM25, TMEM263, TMEM272, TMEM38B, TMEM41B, TMEM42, TMEM59, TMEM63A, TMEM64, TMEM70, TMEM8B, TMEM9B, TMIGD2, TMPPE, TMX4, TNFRSF10D, TNFRSF1A, TNFRSF1B, TNFRSF25, TNFRSF9, TNFSF14, TNFSF8, TNIP1, TNIP3, TNK1, TNRC18, TOB2, TOGARAM2, TOM1L2, TOP1MT, TOP2A, TOR2A, TOX, TP53I11, TP53INP1, TPCN1, TPCN2, TPK1, TPM4, TPP1, TPRG1, TPST1, TPST2, TPT1, TRABD2A, TRAF3IP2, TRAP1, TRAPPC2L, TRIM2, TRIM26, TRIM41, TRIM59, TRIM62, TRMT2B, TRPS1, TRPV1, TRPV2, TSC22D4, TSEN2, TSEN54, TSGA10, TSHZ2, TSHZ3, TSPAN32, TSPAN33, TSPAN5, TSPOAP1, TSPYL2, TSSC4, TSSK4, TTC12, TTC16, TTC28, TTC32, TTC38, TTC9, TTN, TTYH2, TUB, TUBA1C, TUBB4A, TUBB4B, TXK, TXN, TXNRD2, TXNRD3, TYW3, UAP1, UAP1L1, UBASH3B, UBC, UBE2A, UBE2E3, UBE2F, UBE2L3, UCK2, URB2, USB1, USP28, USP44, USP51, USP54, USP6NL, UST, UTRN, UXS1, VANGL1, VASP, VAV3, VCL, VIPR1, VPS26A, VPS37B, VSIG1, VXN, WAS, WDFY2, WDR19, WDR27, WDR5B, WDR6, WDR75, WEE1, WIPF1, WIPI1, WNT1, WNT10B, WNT4, WSB2, XKR8, XKRX, YARS1, YPEL1, YPEL2, YWHAQ, ZBED2, ZBP1, ZBTB10, ZBTB18, ZBTB25, ZBTB38, ZBTB46, ZBTB49, ZBTB7A, ZBTB7B, ZC3H12B, ZCCHC14, ZDBF2, ZDHHC18, ZEB2, ZFHX3, ZFP28, ZFP3, ZFP36, ZFP62, ZFYVE28, ZFYVE9, ZHX3, ZIK1, ZMAT1, ZMIZ1, ZMPSTE24, ZNF10, ZNF135, ZNF14, ZNF154, ZNF177, ZNF185, ZNF202, ZNF223, ZNF226, ZNF239, ZNF248, ZNF274, ZNF285, ZNF302, ZNF329, ZNF337, ZNF345, ZNF347, ZNF365, ZNF382, ZNF391, ZNF43, ZNF439, ZNF485, ZNF497, ZNF502, ZNF506, ZNF512, ZNF512B, ZNF514, ZNF516, ZNF532, ZNF540, ZNF546, ZNF550, ZNF551, ZNF552, ZNF572, ZNF587B, ZNF594, ZNF606, ZNF609, ZNF629, ZNF658, ZNF662, ZNF667, ZNF681, ZNF69, ZNF696, ZNF711, ZNF714, ZNF717, ZNF76, ZNF772, ZNF793, ZNF814, ZNF831, ZNF844, ZNF879, ZNF90, ZNF93, ZNRF2, ZRANB3, ZSCAN18, ZSWIM1, ZSWIM7

Column: ncomms9306-s6.xlsx-Tabelle1-Gene_Symbol
Caption: Supplementary Data 5Core proteome signature of human memory CX3CR1+ CD8+ T cells
Genes (159): ABHD17A, ACAA2, ACOT7, ACTN4, ADAM8, ADAP1, AGA, AGTRAP, AHNAK, ANAPC7, ANXA2, ANXA4, APMAP, APOBEC3G, APOBR, APOD, APOL2, ARAP2, ARFGAP3, ARHGAP18, ARHGAP25, ARPC5L, ATP2B4, C12orf75, CALU, CCL5, CD2, CD74, CD84, CD99, CDK4, CISD3, CLIC1, CLIC3, CLIP1, CLTA, CORO1C, CRIP1, CST7, CTSC, CTSS, CX3CL1, DNASE2, DOK2, DPYSL2, EFHD2, ENPP4, EOMES, EP300, ERP29, FAS, FBLN1, FGR, FLNA, GLIPR2, GLUL, GNAO1, GNLY, GNS, GSDMA, GZMA, GZMB, GZMH, GZMK, GZMM, HMGB3, HNRNPLL, HOPX, HYOU1, ICAM1, ICAM3, IDH2, IDS, IFI30, IGF2R, IGLL5, IQGAP2, ITGAL, ITGAM, ITGB1, ITGB2, KIF13B, KLRG1, LAMP1, LEMD3, LGALS1, LIMD1, LYZ, MAN2B1, MANF, MAP4, MATK, MIF4GD, MIIP, MPST, MYO18A, MYO1E, NBEAL2, NFATC2, NHERF1, NPC1, NPC2, NUCB1, OASL, OPTN, OSBPL3, P2RY11, P4HB, PAPSS1, PDIA3, PDIA6, PDLIM1, PLBD2, PLCG2, PLEK, PLEKHF1, PLEKHO2, PPIB, PPP1R18, PRCP, PRF1, PSTPIP1, PTPN18, PTPN22, PTPRJ, PYHIN1, RAP1GAP2, RCHY1, RCN1, RGS3, RHOC, RNF13, RRBP1, S100A10, SAP30, SERPINA1, SERPINA3, SH2D2A, SIRAL2, SLAMF7, SP140, SPPL2A, SRGN, STOM, STX11, STX7, SYNE2, SYTL2, TBX21, TF, TGFB1, TLR3, TP53I11, TPM4, TTC38, TTR, TXNDC5, VCL, ZBP1

Column: ncomms9306-s7.xlsx-Tabelle1-Gene_Symbol
Caption: Supplementary Data 6Core proteome and transcriptome signature of human memory CX3CR1+ CD8+ T cells
Genes (65): ABHD17A, ACTN4, AGTRAP, ANXA4, APMAP, APOBEC3G, ARAP2, ARHGAP18, ARPC5L, ATP2B4, C12orf75, CCL5, CD2, CD74, CD84, CD99, CLIC1, CST7, CTSC, DPYSL2, EFHD2, ENPP4, EOMES, FGR, FLNA, GLUL, GNAO1, GZMA, GZMB, GZMH, HOPX, IDH2, IDS, IQGAP2, ITGAL, ITGAM, ITGB1, ITGB2, KLRG1, LGALS1, NFATC2, NHERF1, NPC1, OASL, PDLIM1, PLCG2, PLEK, PLEKHF1, PLEKHO2, PRF1, PTPN18, PTPN22, PTPRJ, PYHIN1, RAP1GAP2, RHOC, SLAMF7, SRGN, STOM, STX11, TBX21, TLR3, TPM4, TTC38, VCL
